Paper: PMC8196980
Gene lists read by software from the paper's tables and supplementary files (Rummagene). Names were converted to human gene symbols, whatever the organism studied; row order is not kept.

Column: ijms-22-05478.nxml--Gene_Symbol_of_Target
Caption: kinase kinase 1 (MAP4K1)) were found to be modulated by at least one drug (**Table 5**)  Approved drugsTargetJAK2JAK2, MAP4K1CCR5, CXCR6CCR5CXCR6LTAMAP4K1
Genes (11): SAMD9L, DUS1L, TRAF3IP3, PDCD1LG2, LCP2, GBP5, CD80, ZNF831, IKZF1, JAK2, GBP1

Column: ijms-22-05478.nxml--Unnamed_1
Caption: kinase kinase 1 (MAP4K1)) were found to be modulated by at least one drug (**Table 5**)  Approved drugsTargetJAK2JAK2, MAP4K1CCR5, CXCR6CCR5CXCR6LTAMAP4K1
Genes (5): CXCR6, JAK2, LTA, CCR5, MAP4K1
